Paper: PMC10259399
Gene lists read by software from the paper's tables and supplementary files (Rummagene). Names were converted to human gene symbols, whatever the organism studied; row order is not kept.

Column: AMS-19-3-131629.nxml--Mitochondrial_subunits; AMS-19-3-131629.pdf-8-Mitochondrial_subunits
Caption: p <0.03 and, in particular, a p ≤ 0.01 was obtained for these subunits (**Table II**)  Difference of expression, along with p value in normal controls and patients with Parkinson disease (PD)MT-ND6MT-ND1MT-ATP6MT-ND2MT-ND3MT-ND4MT-CO2MT-CO3MT-CO1MT-ATP8MT-ND5
Genes (11): MT-ND4, MT-ATP6, MT-ND2, MT-CO2, MT-ND1, MT-ND6, MT-ND3, MT-CO3, MT-CO1, MT-ND5, MT-ATP8
